Gene lists read by software from the paper's tables and supplementary files (Rummagene). Names were converted to human gene symbols, whatever the organism studied; row order is not kept.

Genes (1848): G3BP1 C3 YWHAB UQCRB DAP3 ATP5MK CLNS1A PSMC6 SRSF9 DPM1 IDH2 TC2N ERH MT1G CMTM3 ATP6V1G1 ROMO1 IMP3 ZNHIT3 NDUFA6 PSMA2 SS18L2 SDHA RAB11B SF3B1 GGNBP2 PTBP1 CD247 TUFM VPS37B STK4 IL7R LIMS1 TRIR DDOST SMARCE1 BIRC2 PRF1 WBP2 BAX ALG13 SRSF11 FAM107B PTPRC RELB NANS UBE2D2 WBP11 TMBIM4 MORF4L1 ELL2 CEBPB PRP4K PIM3 HMOX2 RNF19A IQGAP1 SCAF11 RHOB CHMP1B DCTN6 ATP5F1C TRAPPC1 RAB7A NUCB2 FUS FIS1 DDX21 DDX46 LSM2 NDUFAF3 LRPAP1 COX6C PSMD11 PARP8 OSBPL8 APOC2 NACA CD28 OSTC TAGAP ARPC4 SRP72 FAM174C SSNA1 SHISA5 GSTP1 PSMC5 MRPL10 STIP1 BCLAF1 CYTH1 TMEM248 PCNA SLIRP NDUFB6 VAMP5 RTN4 RAB5A KPNA2 COPA YWHAQ MAP1LC3B ATP5ME NR3C1 HLA-F EHD1 PBXIP1 SERPINB1 ATOX1 PPDPF CYSTM1 CCL4L2 APRT POLR2E EIF2A FXYD5 GCC2 PPP2R5C ACP1 TMEM258 LSP1 EPC1 PITPNC1 YPEL5 TUBA1B TSPYL1 CCT4 SMS AKAP13 ARL6IP1 BUD31 NXF1 APOL6 ITSN2 RNF213 DHRS7 COX14 ZBTB1 DUSP4 LDHA PRNP NDUFB7 KDELR2 TXN ADSS2 PSMB10 PDAP1 MRPS6 NHERF1 SSB COX7A2L SUMO2 ANKRD12 DBNL ACTG1 F2R STX11 PFDN4 ICOS SDF2 ASAH1 PSAP NDUFA1 PCBP1 EEF1G PSMD8 NDUFB4 PPM1G PLIN2 SAP18 OGT TRAT1 UBXN4 GTF2B ISCA1 ATG2A CAPZB FTH1 CELF1 EEF1B2 SERINC3 MSN STING1 SRRT NUPR1 DGCR6L SLC25A26 GNG2 ISG20 ITM2A PTGER4 RTRAF OST4 LPIN1 ANP32E NDUFAF8 UBE2A PSMB8 EIF4A3 HNRNPA1 VIM SERP1 SLC25A5 PA2G4 PSMC3 NCOR1 EIF2S2 OAT MGAT4A GIMAP2 PSMB4 PUF60 ATP5PB CNOT6L ITK PFDN5 PSMD13 NDUFB2 RNF167 CCDC107 LYAR SH3BGRL CASP1 FAM133B CHST12 PIK3IP1 DDIT3 LGALS1 SYPL1 PSMA1 TXNL4A JMJD6 CLPP TBC1D10C TSTD1 CCT3 COMMD7 ABI3 SRP19 PHB1 LAT LDHB SRGN DDX5 GSTK1 LDLRAD4 XBP1 SATB1 PERP COPS9 DDT CASP4 DPY30 AKAP9 ZFP36 PDCD10 TTC39C DDX3Y ICAM3 GPR171 ACADVL TENT5C CALM1 POLR2A ENSA CWF19L2 ARID5B PPP1R18 CDKN1B BTG3 IDS CHD2 NDUFB9 GSTO1 SNRPD3 TTR SLC25A6 RHBDD2 RAB11FIP1 SF3B5 RPA3 UAP1 TRA2A PSME2 RSL24D1 JPT1 CUTA CAPZA1 VAMP2 LITAF SUN2 ANXA2 TERF2IP LAMP1 MCUB SELENOF MARCKSL1 MRPL55 HIGD2A UBE2L3 MANF PTP4A2 CIRSR SNRPC ABCF1 SUMO3 EMC10 GPX1 WDR33 UBE2K RSL1D1 ISCU MT1X CD44 SPTAN1 HNRNPU SNX6 FNIP1 MED10 CCT2 PTP4A1 H3-3A ARMCX3 GOLGB1 RCAN3 BAZ1A GPR65 CCDC167 RAC2 EAPP IFI16 ARF6 MRPL51 HNRNPK EML4 EIF4G2 ENY2 CD82 RBM39 ARGLU1 NAP1L4 CCNL1 ARPC5 GNAS SERBP1 PSME1 RASSF5 NDUFB1 RHEB EGR1 GNAI2 ANKRD44 PTPN22 C12orf57 LMNA ACTR3 STRAP NR4A1 ATM EPSTI1 EID1 GNB2 RBIS MAPK1 SPN DNTTIP2 PAPOLA SOCS3 SNRNP200 RHOG CCL4 SPOCK2 TOMM5 ATP1B3 VTN VSIR CALR ANXA6 CD3D SDHD CD8B G3BP2 CDC26 ATF3 TUBA1A CNIH1 STUB1 ZBTB38 IFITM2 DUSP2 EIF5A MAP3K8 PSMB1 GADD45GIP1 OAZ1 IRF9 CTSB RGS1 TOP1 MICOS13 OXNAD1 CST7 CXCL8 H2AZ2 PTGES3 MAPRE1 EPS15 SDF4 JCHAIN NOP56 NOSIP KPNB1 UQCRQ LAMTOR2 PHF20 AUP1 AHSG WNK1 POLE4 MED4 ATP5MC3 PRDX1 ENO1 CNN2 NCF1 PARK7 CSNK1A1 SRSF4 LRRFIP1 MRPS7 SNX3 ARIH1 KRT10 MRPL14 MYL12B NOP53 NONO YTHDF2 SEPTIN6 TRAPPC6A PLAAT4 TXNIP ATF6B C16orf54 GSDMD ARHGDIA HIF1A PIGT MRPL41 SIT1 AHSA1 MTFP1 ATP5MF TSC22D3 TIMM8B RBM4 POLR2I SF3B2 GIMAP7 POLR2F CYBA LEPROTL1 YWHAH RSRC2 HNRNPAB JOSD1 NCOR2 CHMP2A TMEM243 CLTB CCT8 TAX1BP1 APOC1 KLRD1 BATF SIAH2 RASAL3 ANAPC5 CRIP1 EMC4 RNF7 CCL5 CD8A DYNLRB1 EIF6 UBE2V1 DDX17 C1QA ORAI1 ITGB2 S100A10 MICOS10 SBDS GIMAP5 BHLHE40 UQCRH TIPARP RANBP2 CD55 BRAF SNX17 SPON2 SYF2 BCAS2 PRDM1 VPS26A PDCL3 ZNHIT1 ATP6V0D1 CD46 TMCO1 KHDRBS1 S100A6 PSMD4 FKBP8 RHOC HNRNPH2 CORO1A TUBB4B ANXA5 CD59 TRAM1 IFRD1 IRF2BP2 IAH1 AKNA GLRX TSC22D4 PHIP SSR4 ATP5MC1 USP15 CD74 ARL6IP4 HSD17B11 CDK2AP2 CST3 SNU13 MIEN1 RALGAPA1 PRELID1 RHOA NDUFB11 FABP5 CD53 GPBP1 VAPA PHLDA1 NDUFB10 SELENOT EIF5B CLTA NDUFA5 RAB6A CD37 IGBP1 SLTM TACC1 MPHOSPH8 UBB APH1A STK17A PSMB6 MRPS24 RBBP4 NHP2 MIER1 RAB27A METAP2 BLOC1S1 ETS1 MYCBP2 RNASET2 EMD SH3KBP1 NT5C3A DEF6 ILF3 RABAC1 TAOK3 PPP1R10 IL32 GNLY PLP2 N4BP2L1 EIF3G CBLB SUPT5H S100A11 NINJ1 ARPC1B STARD7 TXNL1 MDH1 NOP58 MZT2B MRPL1 CMTM6 LMAN2 SIVA1 MRPS21 CD5 TOB1 NDUFV2 GBP5 MGST3 HAX1 SKAP1 UBE2N PLAC8 GABARAP EWSR1 DCXR SF3B6 MKRN1 TMEM160 TMA7 STMP1 RSBN1 TMEM256 HNRNPL NFKB1 SMC3 CTSC SYAP1 LIPA MYADM VASP LSM7 TLN1 BZW1 USP36 SMC4 DDIT4 CHMP5 PYHIN1 DYNC1H1 IL2RG EMC6 ZFAND2A COX20 DDX27 HBP1 COX8A NDUFAB1 IQGAP2 EEF1D C19orf53 CSNK2B ODF2L DYNLL1 B4GALT1 GSPT1 OCIAD1 KRAS C1orf56 SPSB3 PRPF40A IDI1 NOL7 GLIPR2 RNMT NDUFC2 NDUFC1 ADAR HLA-DQB1 PRKCSH SAR1B FKBP5 TSPYL2 DOCK8 H2AC25 NRBP1 CYRIB TNRC6B SYNE2 LSM3 SRSF2 KLRB1 HNRNPA0 COX17 PCNP RBM25 WSB1 SIGIRR MAX LAMTOR5 GNA13 TMED2 PRKAR1A FKBP4 PABPC4 KLRG1 MPC2 TLE5 CNPY3 HOPX THOC2 SRSF8 RAB5C SNRPB2 IFI27 USP16 LPXN RAB11A NSA2 PAFAH1B1 EIF3D UXT H4C3 KLRK1 SSR2 FGFR1OP2 RAB2A RNF168 A1BG COX6B1 COPE ESD PSMD7 ATP5IF1 KANSL1 RABGAP1L BTN3A2 COX7A2 EMB PPP1CA KMT2E ILF2 IL10RA RNF11 AMBP ATP2B1 UBE2L6 BST2 HSD17B10 SNRPD2 ITGA4 CCNDBP1 SELENOS GPR183 PPM1B CCDC12 N4BP2L2 GNAI3 SAT1 BCL2A1 TAF7 CHIC2 EVI2B SRSF10 TNFRSF9 YME1L1 ID2 ECHS1 DERL1 GZMM EIF3L MYL6 MT1E SON COX7C YAF2 CAMTA1 DYNLT1 B2M DPP7 JUN DBI CHORDC1 SPPL2A CAPN2 TMEM219 CMC2 NEDD9 PNPLA8 AIMP1 TMED4 MOB1A LTAP1 MDM4 JUNB TPM4 GATA3 TCP1 TCEA1 TXNDC17 PHPT1 ANKHD1 SLC38A1 ERN1 NRBF2 CCDC59 GNL3 CIAO2B HLA-DQA2 HNRNPDL PIM1 NDUFB3 UBL3 WIPF1 NDFIP1 RNF145 WAS DARS1 CD96 UBE2I ACTR2 TOMM6 RAB9A ITM2C MZT2A UFC1 OSTF1 RBPJ SH2D2A PABPC1 UBE2B GABPB1 MRPL54 EIF3J COMMD6 PGK1 RGS2 CBX3 ATP5MJ HNRNPLL ITGAE TMEM147 ANXA1 GADD45A SRSF7 GMFG RAD21 CLIC1 BSG TNFAIP8 ZNF428 RNF166 MACF1 TMEM14B MAF1 MRPL20 HLA-DRB1 ARL6IP5 PSIP1 LCK SNRPE WAC RNH1 MYLIP ZMYM2 DR1 ANAPC16 EEF2 GUK1 C6orf62 COX6A1 SYTL3 TMED10 DUT BTG1 NMRK1 SPCS1 EIF4E CSDE1 EDF1 RBM6 APMAP RAB1A DEGS1 SCP2 ARHGDIB PPP1CB GDI2 SIRAL2 CELF2 ZFP36L1 FBL CNPY2 STT3B EMC7 MAP7D1 CDKN1A SQSTM1 TPT1 CD48 GCHFR WDR74 PET100 EIF2S3 TRMT112 NSMCE3 RWDD1 IFNG ABI1 HP1BP3 SRSF6 OPTN PPP4R3A REEP5 DYNLT3 CD2 COX7B TIGIT SPCS3 CD83 ALKBH5 RBCK1 GLUL UQCRC2 RNF115 CD3G CSRNP1 MRPL47 ELOB PPP1R2 SERPINB9 MRFAP1 TMEM230 CCNH NUCLEOLIN TOB2 H2AX SDCBP NFKBIZ S100A4 CARD16 TMEM165 YY1 SEC61G BUB3 CNBP GPX4 MED28 ARF5 KLF2 CYC1 HLA-C INPP5D RPN2 TBPL1 TTC14 RAC1 PSMA5 PSMA7 RHOF MYL12A BLOC1S2 BTG2 BCAP31 NPC2 HLA-E NDUFS6 UBE2S RBMX SAMSN1 EMP3 GADD45G SOCS1 ZMAT2 TKT MBNL1 NDUFA11 MRPL57 EIF3A CD99 XRN2 PMF1 SNRPF PPIB ATP5PD NFKB2 PPIG FLNA PER1 FBXW5 COTL1 GABARAPL1 GIMAP4 BAG1 HINT1 ATP6AP2 TMED9 CTSW FXR1 CD27 MMADHC ABHD17A ETF1 CRBN TYMP ATF7IP ANAPC11 HP SLC38A2 WTAP PCGF5 FYN RILPL2 SRP14 TPI1 CFLAR PRDX2 OCIAD2 CLU SEC62 RHOH KTN1 NDUFS5 SH3BGRL3 ZC3HAV1 LCP1 RACK1 CANX STK17B PYURF SMIM26 PNISR ATXN7 ARHGAP9 SELENOK UPP1 TTC3 PGAM1 HNRNPR CTSS EIF1B RNF139 GHITM METTL26 JUND ZC3H15 HADHA PCBP2 PIK3R1 GLUD1 OXA1L BCL11B TOMM22 CAST TRAPPC4 SUMF2 SOD1 AKIRIN1 ELOC CXCR3 ZNF331 CGGBP1 TAP1 SURF4 ATP6V1F TNFRSF1B C11orf58 RNASEK SH3GLB1 PSMA6 PFDN2 NDUFB8 ZFP36L2 RGCC MTHFD2 VAMP8 IFITM3 CALM3 SELENOP EVI2A GPS2 ERP29 EIF3I DDX3X METTL9 LSM5 NKTR C18orf32 EIF3E ACTB PIN1 CARHSP1 CLDND1 SLBP GOLGA7 POLR2K PDIA6 PRR13 SRSF3 PTMA GYG1 FOS CAP1 PKM RAP1B RNF125 AAK1 NASP NFKBIA RAN YTHDC1 RNPS1 CYTIP ANKRD28 TMC6 COX5B DUSP10 SEPTIN7 ADGRE5 RBX1 MYDGF RBM17 RBP4 MRPL33 LAG3 RAP1A SUB1 FBXO7 PPP1R15A CMPK1 CCL3 DRAP1 SAT2 LGALS3 ALB FAM177A1 HLA-B LUZP1 EIF3M HNRNPD ETFB HNRNPA3 TECR EFHD2 POLD4 BIN2 KDM6B SNRPB CFL1 CITED2 TMEM59 PCMT1 PDIA3 GLIPR1 TOMM7 KLF3 JAML SNW1 PSMA4 TOX4 ERP44 ARF4 DAD1 LY6E PDCD6 COX4I1 LAMTOR4 NICOL1 EIF5 NUCB1 RUNX3 RGS10 DPM3 PSMB3 UBXN1 UBA52 ARLN LSM14A SSR1 RBM7 SNRPD1 ALOX5AP NDUFB5 SLC71A1 APBB1IP TPM3 EIF4A1 NENF TPR BANF1 COPS6 PIM2 PSMB2 MAGOH CYLD CCL3L1 SKIL TOPORS DDX18 ARAP2 IFITM1 CYCS PCM1 CDC42 STAT1 NME3 VOPP1 PFN1 BNIP2 RNASEH2C LSM1 TUBA1C FUNDC2 HECA FAM32A HMGN2 STOM TTC19 FKBP1A GPSM3 ARHGAP45 FAU RTF1 LIME1 MAT2B GTF2A2 SARAF PRDX5 SPCS2 SIRT2 FGA PNRC2 SLC25A3 PAIP2 NME2 SEC11A ABHD3 SDF2L1 AMD1 POLR1F IK CYP2E1 ATP6V0E1 CES1 P2RY10 FYB1 VDAC1 CDC42SE2 COX16 FOXP1 MIDN SRP54 CHURC1 HNRNPF SELENOW APOH RBM8A CCND2 DNPH1 PRAP1 FUBP1 PSMB9 TUBA4A IER3IP1 SERTAD1 FDX1 NKG7 GC CD47 ABRACL H2AJ RBL2 MTDH EZR EIF3H POLR2C PMPCB HCLS1 RESF1 PTMS SARNP UBC M6PR GPATCH8 FKBP11 ODC1 ZFAND5 STAU1 DDX24 PPP3CA VDAC2 SUMO1 PDE7A YPEL3 PMAIP1 TMEM170A ATXN1 HMGN1 ACAP1 UBE2D3 MORF4L2 TAGLN2 SRPRA HLA-DMA SRI TRABD DCK ZCRB1 THUMPD1 CD7 HLA-DPB1 ATP5F1D NDUFA2 RBM5 ARPC5L ATP5F1B PRPF38B OTUB1 PPIA PHB2 TANK KARS1 BCL2 NOP10 RSRP1 OFD1 KRTCAP2 CORO1B REL MCL1 FCMR KLF6 CNOT7 APOBEC3G IFNGR1 TMEM176B IFI27L2 ORMDL1 RSF1 KIF5B GADD45B CD6 HMGB1 TF HLA-DQA1 SKP1 SRRM2 NEDD8 TMSB4X MYO1F CEMIP2 VMP1 FMNL1 ZNF207 PSMA3 SEPTIN2 PARP1 FCN3 BIN1 ARL4A TSEN54 YWHAZ COPB1 CACYBP GZMH PLEKHB2 NUCKS1 COPZ1 TMX4 ANP32A TGFB1 EEF1A1 WDR1 APOE H3-3B APOA1 EIF1AX CCNI DDX6 GSTA1 TBCA RNF149 SELENOH PEBP1 SSU72 TMEM259 RNF138 CHCHD7 CREM ARID5A SUPT4H1 ATP6V1E1 POLR2G SAFB2 NSD3 ATP6V0B POLR1H GRB2 ELF1 CCND3 ECH1 ADRM1 PPP4C NAMPT NAA38 CALM2 ANXA7 SNRPN NAP1L1 PPHLN1 EIF4B PSMF1 TBCB UQCRFS1 CCDC85B NAA50 GYPC ROCK1 PAK2 VPS29 CAPZA2 EIF4A2 DHX36 CSNK1D JTB SUCLG2 ERGIC3 DOK2 MDH2 CD164 PLK3 AREG DEDD2 ACTN4 SERF2 INSIG1 GTF3C6 HNRNPUL1 TMBIM6 AURKAIP1 CYB5A ARF1 ARPC2 AP3S1 MOB4 OGA CTSD TIAL1 SMDT1 ASH1L TRIM22 ARPP19 BRK1 ZNF394 LUC7L2 GTF3A CSTB C12orf75 PSMC4 KMT2A SRRM1 ZFAND6 CMTM7 PTPN7 SRP9 LAPTM4A TM2D3 DGUOK PTPN4 FNBP4 REX1BD EIF1AY MAF SAR1A FGG EIF1 XRCC5 FOSL2 ARL5A BRD2 FOSB SLC2A3 NECAP2 IFI6 ATRX JAK1 PRELID3B SF1 TCF7 CMC1 CXCR6 TRA2B PPP1R12A ORM1 MBP NUDC FGB NDUFS7 PDCD4 RALY ICAM2 FNBP1 UFM1 USF2 PRRC2C PCF11 CKLF RCN2 TMEM50A MRPL18 C1QB CEBPZ NDUFS8 ATP1A1 SAMD3 THRAP3 LTB CHCHD2 CDC42EP3 TIMP1 SEC11C POLR3GL PTTG1 TBCC PSENEN CSK CNOT2 EMC3 MIF VDAC3 GAPDH COXFA4 AKIRIN2 PDE4D AHNAK PNN ALKBH7 ABHD14B NDUFA12 MAPK1IP1L ZNF831 ANP32B CKS2 STAT3 PPP1R7 SCAND1 EIF3F SMCHD1 SEC61B SPP1 ATP5PF SSBP1 HEXIM1 HSBP1 SVIP AZIN1 CCT7 STAT4 INTS6 HNRNPH3 SSR3 LBH LRP10 PSTPIP1 SH2D1A VBP1 CTSA ST13 ATRAID CD3E MED21 FCER1G JMJD1C S1PR4 HLA-DRA TNIP1 MEAF6 POLR2J PPP1CC BCL7B ANKRD37 PPA1 MRPS15 RNF114 APOC3 RANBP1 DUSP1 PHF1 ETFA RAB5IF HMGB2 ARID4B DERL2 IKZF3 FCGRT TLE4 COQ10B PIP4K2A FTL HNRNPH1 SP100 DCTN3 GZMB NABP1 ADI1 PSMG2 NDUFA3 PAXX HERPUD2 NUDT4 IER5 HMGN4 ELOVL5 ORM2 CLK1 CDC42SE1 CCSER2 BBLN NR4A2 PRMT9 RNF181 PSMC1 GBP2 BBX ALDOA RORA NR1H2 PPM1K SEPTIN1 KDM2A MGST1 SC5D BACC1 TMEM9B HNRNPM ARRB2 GZMK DSTN SERINC1 CPNE1 ABT1 ATP5PO VPS28 ITGB1 PRMT2 SLC3A2 CRYBG1 SDHC LSM4 POLR2J3 DECR1 ARHGAP15 TGOLN2 SMAP2 TMF1 HCST EIF4H TGIF1 RER1 MYH9 IVNS1ABP BTF3 APOBEC3C CRIPT FABP1 TMEM123 NEU1 UCP2 CD63 ZAP70 MRPL52 GOLGA4 FOXN3 CRTAM PFKFB3 CLEC2B AP2S1 AIP POMP PPP2CA SMARCA2 TUBB2A ISG15 ARHGEF1 LPIN2 SNRNP70 LYST ZEB2 SMARCA5 TUBB RBM23 PCSK7 TYROBP ID3 SEPTIN9 HLA-A XCL2 PSMB7 H1-10 TMX1 COX5A PDE4B DAZAP2 TOMM20 SFT2D1 LSM8 IER2 UQCR10 ZC3H12A NXT1 ATG12 P4HB RAB8B NFE2L2 CLEC2D SOD2 EBP LYZ ATF4 HNRNPC ANXA11 SEM1 CHCHD10 GABARAPL2 CYB5B ZBTB35 UBAC2 GALM CISD2 MYO1G PTPN2 POLR2L PRMT1 APOA2 POLR1D LBR CAMLG MACROH2A1 NCK1 MIDEAS DUSP5 ATP6V0C CIRBP TSPO TALDO1 SNRPG MECP2 RPF1 UQCR11 EVL LAMTOR1 SP110 MAT2A TAPBP RBMS1 TNFRSF14 ARHGAP30 RBM3 ZNF706 PPP2R2A CWC25 NBEAL1 CD69 PRDX6 DEK MAFF ATP5MC2 YWHAE FERMT3 C1QBP LAPTM5 FAAP20 CCNG1 SLA ATP5F1E ITM2B TMSB10 EIF3K H2AZ1 PSMD9 CD52 VCP SFPQ CFB STMN1 LIMD2 CCR7 TAF1D WDR83OS CDC37 CAPG HMGN3 UBL5 ARRDC3 CXCR4 ATP5MG NAA10 RAB14 FAM162A PITHD1 TNFAIP3 FRG1 RARRES2 SRSF5 AP2M1 OSER1 KRR1 PRKCH RAD23A CHST11 CTNNB1 PNRC1 GRPEL1 FDPS YBX1 SLC7A5 GNG5 HMGA1 HLA-DPA1 CTLA4 RPP21 MAP2K3 PDLIM2 XRCC6 HERPUD1 UGP2 CIB1 ARL4C TCF25 ARPC3 NARF C9orf78 ATP5F1A NPM1 MTCH1 PQBP1 RSBN1L SERPINA1 TMEM167A IKZF1 RBBP6 WASF2 BIRC3 CWC15 LUC7L3 CCT6A GZMA NAPA SET OS9 HNRNPA2B1 RAB18 IL2RB CHMP4A TRAF3IP3 IRF1 MT2A CHD1 NDUFA13 CASP8
Column: 12967_2024_4947_MOESM2_ESM.xlsx-Table_S7-Table_S7_Differentially_expressed_genes_between_the_TCF7_CD8_memory_T_cells_and_the_other_memory_CD8_T_cells

Genes (50): ANGPTL4 IL1B LAMC2 THBS1 CXCL16 IFNG RETN TNFSF13B GZMA F2 SPP1 THBS2 COL6A1 NAMPT LAMB3 LAMA2 COL4A2 COL1A1 PGF PROS1 CXCL12 VEGFA GDF15 GAS6 C3 TNFSF13 LGALS9 COL6A3 PRSS3 ADM LAMB1 MDK TNXB IL16 LAMC1 CCL19 CCL21 MIF PDGFA PLG FN1 LAMB2 COL6A2 PTN ANXA1 LAMA4 POSTN VTN COL1A2 COL4A1
Column: 12967_2024_4947_MOESM2_ESM.xlsx-Table_S9-Unnamed_3

Genes (31): CD4 NUCLEOLIN CCR7 FLT1 CAP1 TNFRSF13C LRP1 CD36 CALCRL TNFRSF17 CXCR4 CXCR6 PTPRC F2R HAVCR2 C3AR1 CD44 FPR1 KDR SDC2 AXL IL1R2 PDGFRB SDC4 CDH5 INSR SDC3 CD47 TNFRSF13B SDC1 TGFBR2
Column: 12967_2024_4947_MOESM2_ESM.xlsx-Table_S9-Unnamed_4

Genes (131): PPA1 NUCLEOLIN S100A6 C1QA AEBP1 C1QBP IFI27 LAMC1 ASPH CXCL8 THBS2 SLC25A6 MICOS10 TAGLN LAMA2 WDR45B CHCHD2 CST3 ITGB4 JAML CCL21 MIF IGFBP7 RGS10 RACK1 CHMP1B CD36 CALD1 CCR7 C1R TNXB COL1A1 CXCL2 CD8B DACT1 SDC2 GAS6 MAL2 TPM2 AREG NAMPT SDC1 FLT1 TIMP1 HMGA1 THBS1 PGF ITGA6 COL6A2 LMNA FXYD3 CD3E COL4A1 C7 COTL1 TSPAN8 KRT8 LAMB1 IFRD1 CREM GPX2 NOP53 CD52 PPDPF TPM1 SELL CD74 ALDOA COL4A2 INSR PGLS CEBPB CD44 CD8A CD28 COL3A1 GPR183 ITGB2 ITGB1 CXCR4 TCF7 LRP1 PABPC1 S100A10 YPEL5 BGN CD48 ITGA3 LGALS4 CCL19 GPX1 KRT18 AGR2 SELENOK IFITM3 COL6A3 COL1A2 IRF7 IER3 LAMB2 TM4SF1 VDAC1 CXCL12 AXL IL7R SELENOT EPCAM C19orf33 PERP TXN ANXA1 CLDN4 ITGAX FN1 FXYD5 TLE5 SPARC MDK SPINT2 PLAAT4 C3 DCN ISG20 SARAF SPP1 CALHM6 COL6A1 SDC4 CSTA LGALS2 ACTA2
Column: 12967_2024_4947_MOESM2_ESM.xlsx-Table_S10-Unnamed_1

Paper: PMC10898050
